Paper: PMC11462206
Source: Rummagene, which extracts columns of genes from supplementary tables. Genes are given as human symbols even where the study used another organism, and not in the table's order.

Column: mmc1.docx-0-Gene
Genes (77): ACIN1, AQR, BCAS2, CDC40, CDC5L, CHERP, CRNKL1, DDX23, DDX42, DDX46, DDX5, DHX15, DHX16, DHX38, DHX8, EFTUD2, EIF4A3, FUS, HNRNPA1, HNRNPA3, HNRNPC, HNRNPK, HNRNPM, HNRNPU, HSPA8, ISY1, ISY1-RAB43, MAGOH, NCBP1, NCBP2, PCBP1, PHF5A, PLRG1, PPIH, PRPF19, PRPF3, PRPF31, PRPF38A, PRPF4, PRPF40A, PRPF6, PRPF8, PUF60, RBM17, RBM22, RBM25, RBMX, SART1, SF3A1, SF3A3, SF3B1, SF3B2, SF3B3, SF3B6, SNRNP200, SNRNP40, SNRNP70, SNRPA1, SNRPD1, SNRPD2, SNRPD3, SNRPE, SNU13, SNW1, SRSF1, SRSF3, SRSF6, SRSF7, TCERG1, THOC1, THOC2, TRA2B, U2AF2, U2SURP, USP39, WBP11, XAB2
